Paper: PMC10473166
Source: Rummagene, which extracts columns of genes from supplementary tables. Genes are given as human symbols even where the study used another organism, and not in the table's order.

Column: bcd-22-0139_table_s1_suppst1.xlsx-Sheet1-gene_name
Genes (2294): A4GALT, A4GNT, AADAC, AARD, AATF, ABCB4, ABCC3, ABCC9, ABCG4, ABHD12B, ABLIM1, ACE, ACHE, ACKR2, ACOT12, ACP3, ACP7, ACSL6, ACTA1, ACTL6B, ADAM11, ADAM23, ADAM30, ADAM33, ADAMTS1, ADAMTS5, ADAMTS7, ADAP2, ADCY4, ADCY5, ADCY6, ADD2, ADGRB1, ADGRE3, ADGRG7, ADGRV1, ADIRF, ADM, ADM2, ADORA2B, ADRA1B, ADRA2A, ADRB1, ADRB3, AFAP1L1, AFAP1L2, AFDN, AHSP, AK4, ALCAM, ALDH1A1, ALDH1A2, ALDH3B2, ALDOB, ALOX12B, ALOX15, ALOX15B, ALOX5, ALX1, ALX3, AMER3, AMH, AMN, AMOTL1, AMPD1, AMTN, ANGPTL2, ANGPTL4, ANGPTL8, ANK1, ANK2, ANKRD1, ANKRD34B, ANKRD45, ANKRD60, ANKRD63, ANKRD7, ANKUB1, ANPEP, ANXA13, ANXA3, AOX1, AP1S1, APBB2, APC2, APLP1, APOE, AQP2, AQP5, AQP6, ARFGEF3, ARHGAP20, ARHGAP22, ARHGAP23, ARHGAP29, ARHGDIG, ARHGEF11, ARHGEF17, ARHGEF25, ARHGEF26, ARHGEF38, ARHGEF40, ARHGEF7, ARID3C, ARL14EPL, ARL5C, ARMC3, ARMH4, ARSI, ARSJ, ARTN, ARX, ASAP2, ASB10, ASB15, ASB17, ASB4, ASCL1, ASCL2, ASGR1, ASIC1, ASIP, ASPG, ASPHD1, ASPNAT, ASS1, ATCAY, ATF3, ATOH1, ATOH7, ATOH8, ATP12A, ATP1A3, ATP1B2, ATP2B2, ATP4A, ATP6V1B1, ATRNL1, AVP, AVPR1A, AVPR1B, AZU1, B3GALT1, B3GAT2, B3GNT5, B3GNT6, B3GNT7, B3GNT9, B4GALNT1, B4GALNT2, B4GALNT3, B4GALNT4, B9D1, BAALC, BAHCC1, BAHD1, BAMBI, BANF2, BANK1, BARHL1, BARHL2, BARX1, BARX2, BATF2, BCAN, BCAR3, BCAT1, BCL11A, BCL2L11, BCL2L2, BCL2L2-PABPN1, BEAN1, BEND6, BEND7, BEST2, BHLHA9, BHLHE22, BHLHE23, BHLHE41, BHMT, BHMT2, BICDL2, BIVM, BLK, BMAL2, BMI1, BMP1, BMP3, BMP4, BMP6, BMP7, BMPER, BMPR1B, BNC1, BOC, BOK, BOLL, BSN, BSND, BSX, BTBD17, BTG4, BTN1A1, BTNL2, C11orf52, C11orf86, C11orf96, C11orf97, C14orf39, C16orf96, C17orf113, C1GALT1C1L, C1QL1, C1QL3, C1QL4, C1QTNF2, C1QTNF4, C1QTNF5, C1orf198, C1orf21, C1orf232, C1orf53, C22orf31, C2CD4A, C2CD4B, C2CD4C, C2orf66, C2orf72, C3, C3orf70, C3orf80, C4orf36, C5AR1, C5orf52, C6orf132, C6orf141, C6orf58, C7orf33, C7orf57, C9orf50, CA12, CA14, CA4, CA7, CA8, CABCOCO1, CABP1, CABP2, CABP7, CACHD1, CACNA1C, CACNA1G, CACNG1, CACNG7, CADPS2, CALCA, CALCR, CALD1, CALHM4, CALHM6, CALY, CAMK2N2, CAMKV, CAMSAP3, CAP2, CARD10, CARD18, CASKIN1, CASR, CASZ1, CATSPER1, CATSPERZ, CAV1, CAV2, CAVIN1, CAVIN2, CAVIN3, CBFA2T3, CBS, CBX2, CBX4, CBX8, CCBE1, CCDC166, CCDC170, CCDC177, CCDC181, CCDC184, CCDC185, CCDC39, CCDC40, CCDC68, CCDC8, CCDC80, CCER2, CCKBR, CCN1, CCN2, CCNA1, CCND1, CCNJL, CCNO, CCNP, CCR10, CCR2, CCSER1, CD151, CD302, CD70, CD8A, CDC20B, CDC42BPA, CDC42EP1, CDH1, CDH16, CDH17, CDH23, CDH3, CDH6, CDK14, CDK15, CDK5R2, CDKN2A, CDKN2B, CDO1, CDR2L, CDX1, CDX2, CEBPA, CELF3, CELF5, CELSR1, CEP15, CEP290, CERCAM, CERKL, CERS1, CES3, CFAP144, CFAP206, CFAP221, CFAP299, CFAP300, CFAP65, CFAP69, CFAP74, CFAP97D1, CFAP99, CFTR, CGA, CGB7, CGNL1, CGREF1, CH25H, CHAD, CHD5, CHGA, CHGB, CHMP4C, CHN1, CHRD, CHRM4, CHRNA1, CHRNB1, CHRNB2, CHRND, CHST15, CHSY3, CIBAR1, CIMIP2B, CIMIP3, CIMIP6, CITED1, CKB, CKM, CLC, CLCA2, CLDN1, CLDN11, CLDN23, CLDN4, CLDN5, CLDN7, CLDN9, CLEC11A, CLEC12B, CLEC1A, CLEC1B, CLEC2L, CLEC3B, CLGN, CLMP, CLPS, CLPSL1, CLPSL2, CLU, CLXN, CNFN, CNGA1, CNGA3, CNMD, CNRIP1, CNTFR, CNTNAP1, COL11A2, COL12A1, COL16A1, COL18A1, COL19A1, COL1A1, COL1A2, COL25A1, COL2A1, COL4A3, COL4A4, COL6A5, COL8A1, COL8A2, COL9A1, COL9A3, COLGALT2, COMMD3, COMP, COPZ2, CORO2B, COX6B2, COXFA4L2, COXFA4L3, CPA2, CPA3, CPAMD8, CPE, CPEB1, CPED1, CPLX3, CPLX4, CPNE2, CPNE4, CPNE7, CPT1C, CPVL, CPXM1, CRABP1, CRABP2, CRACDL, CRACR2B, CRADD, CRCT1, CREB3L1, CREG2, CRH, CRLF1, CRYAB, CRYBA2, CRYBG1, CRYGD, CSPG5, CSRP2, CST6, CTSG, CTSV, CTTNBP2, CTTNBP2NL, CXCL14, CXCL16, CXCL2, CXCL3, CXXC4, CXXC5, CYB5R2, CYBRD1, CYGB, CYP11A1, CYP19A1, CYP1B1, CYP24A1, CYP26A1, CYP26B1, CYP26C1, CYP27A1, CYP27B1, CYP2F1, CYP2S1, CYP39A1, CYP7B1, CYS1, DAB2, DACT3, DAND5, DAPK2, DAPL1, DBX1, DBX2, DCBLD1, DCHS2, DCTN3, DDIT4L, DDN, DEF8, DENND2A, DENND5B, DES, DEUP1, DGAT2, DGKI, DHH, DIPK1B, DIRAS1, DKK1, DKKL1, DLGAP4, DLL3, DLL4, DLX1, DLX2, DLX3, DLX4, DLX5, DLX6, DMBX1, DMGDH, DMPK, DMRT1, DMRT2, DMRT3, DMRTA1, DMRTA2, DMWD, DNAAF3, DNAH11, DNAH2, DNAH8, DNAI3, DNAJC22, DNAJC5G, DNASE1L2, DNTT, DOC2A, DOCK6, DOK1, DOK6, DPF1, DPYSL2, DPYSL4, DPYSL5, DQX1, DRAXIN, DRC5, DRD2, DRD4, DSP, DSPP, DST, DUOX2, DUOXA1, DUOXA2, DUSP15, DUSP4, DUSP9, DYNC1I1, DYNLT5, DZIP1L, E2F8, EBF3, EBI3, EBLN1, ECE2, EDIL3, EDN2, EDNRA, EDNRB, EEF1A2, EFNA1, EFNA2, EFNA3, EFNA5, EFNB2, EFNB3, EFS, EGF, EGFL7, EGLN3, EGR4, EHD2, EIF2S3B, EIF4E1B, ELANE, ELAVL3, ELFN2, ELMOD1, ELOVL2, ELOVL3, ELOVL4, ELOVL7, EMX1, EMX2, EN1, EN2, ENDOV, ENOX1, ENPP1, ENPP5, ENPP6, ENPP7, ENTPD2, EOMES, EPAS1, EPB41L1, EPB41L4A, EPB41L4B, EPCAM, EPHA10, EPHB3, EPHB4, EPHX3, EPHX4, EPN3, EPO, EPOP, EPS8, EPS8L1, EPS8L2, EPS8L3, ERAS, ERC2, EREG, ERICH2, ERICH3, ERN2, ERRFI1, ERVMER34-1, ESAM, ESPN, ESRP1, ESX1, ETNPPL, ETV5, ETV7, EVA1A, EVX1, EVX2, EXOC1L, EXOC3L2, EXOC3L4, EYA4, F2R, F2RL3, F3, FABP12, FABP4, FADS2, FADS6, FAIM2, FAM110D, FAM124A, FAM131C, FAM149A, FAM162B, FAM171B, FAM181B, FAM184B, FAM187A, FAM20A, FAM216B, FAM222A, FAM237A, FAM237B, FAM47E-STBD1, FAM81A, FAP, FAXC, FBLIM1, FBLL1, FBN3, FBXO17, FBXO27, FCGR2A, FCHO2, FCRLA, FCRLB, FERD3L, FERMT2, FEV, FEZ1, FEZF1, FEZF2, FGA, FGD4, FGF11, FGF19, FGF2, FGF21, FGF5, FGF8, FGFR3, FGG, FHDC1, FHOD3, FIGLA, FIGNL2, FILIP1, FIMP1, FJX1, FKBP1B, FLI1, FLNC, FLRT1, FLT3, FMO1, FN1, FNBP1L, FNDC4, FNDC5, FOS, FOXA1, FOXA3, FOXB1, FOXB2, FOXC1, FOXC2, FOXD1, FOXD2, FOXD3, FOXE1, FOXF2, FOXG1, FOXH1, FOXI3, FOXL2, FOXL2NB, FOXN1, FOXN4, FOXO6, FOXP2, FOXP4, FOXQ1, FOXR1, FOXS1, FRAS1, FRMD4B, FRMD5, FRRS1L, FRY, FRZB, FSCN1, FSCN2, FST, FSTL1, FSTL4, FUT1, FXYD3, FZD2, FZD4, FZD5, FZD7, FZD8, G6PC1, G6PC2, GABRA4, GABRB1, GAD1, GADL1, GALNT16, GALR2, GALR3, GAP43, GAPT, GAREM1, GAREM2, GARIN5B, GARNL3, GAS2, GAS2L1, GASK1A, GAST, GATA2, GATM, GBF1, GBX1, GCAT, GCG, GCGR, GCKR, GCM2, GCNT3, GDA, GDF1, GDF15, GDF5, GDF6, GDF7, GFAP, GFER, GFPT2, GFRA3, GFY, GGN, GGTA1, GHR, GHSR, GIPR, GJA10, GJA3, GJA5, GJA8, GJB2, GJC1, GJC3, GJE1, GLDC, GLIS1, GLIS3, GLP1R, GLTPD2, GMNC, GMPPA, GNA14, GNAL, GNAT1, GNG11, GNG12, GNG13, GNG4, GOLM1, GP1BB, GPC1, GPHA2, GPHB5, GPNMB, GPR101, GPR153, GPR156, GPR158, GPR176, GPR179, GPR27, GPR32, GPR37, GPR4, GPR45, GPR6, GPR62, GPR63, GPR85, GPR87, GPR88, GPRC5A, GPRIN1, GPX5, GPX6, GPX8, GRB10, GRB7, GREB1L, GREP1, GRHL2, GRHL3, GRID1, GRIK5, GRIN1, GRIN2C, GRIN3A, GRIN3B, GRM3, GRM4, GRM8, GRP, GSC2, GSDME, GSX1, GSX2, GUCA1A, GUCY2D, GXYLT2, H1-0, H2AC1, H2BC1, HAMP, HAND1, HAND2, HAPLN1, HAPLN2, HAPLN4, HAS3, HBA1, HBD, HBM, HBQ1, HBZ, HCN2, HCRTR1, HDGFL3, HECW1, HELT, HEPACAM2, HEPHL1, HES1, HES2, HES3, HES4, HES5, HES6, HES7, HEY1, HEY2, HFM1, HHEX, HIC1, HID1, HJV, HLA-DOB, HLA-DQA2, HLA-DRA, HLF, HLX, HMCN1, HMGA2, HMGCS2, HMOX1, HMSD, HMX2, HMX3, HNF1B, HOATZ, HOPX, HOXA1, HOXA10, HOXA11, HOXA13, HOXA2, HOXA6, HOXA7, HOXA9, HOXB1, HOXB13, HOXB3, HOXB4, HOXB5, HOXB6, HOXB7, HOXB8, HOXB9, HOXC10, HOXC11, HOXC12, HOXC13, HOXC4, HOXC5, HOXC6, HOXC8, HOXC9, HOXD1, HOXD10, HOXD11, HOXD12, HOXD13, HOXD3, HOXD4, HOXD8, HOXD9, HPCA, HPGD, HPSE2, HR, HRC, HS3ST6, HSD11B2, HSF4, HSPA12A, HSPA12B, HSPA4L, HSPB2, HSPB3, HSPB6, HSPB7, HTR1B, HTR1D, HTR1F, HTR2A, HTR6, HTR7, IAPP, ICA1, ICAM4, ICAM5, ID1, IFNA14, IFNA2, IFNA5, IFNA8, IGDCC3, IGDCC4, IGF2, IGF2BP1, IGF2BP2, IGF2BP3, IGFBP1, IGFBP3, IGFBP5, IGFBP7, IGFBPL1, IGSF11, IGSF3, IGSF9, IHH, IL11, IL13, IL15, IL17C, IL17D, IL17RD, IL17REL, IL20RA, IL22RA1, IL6, IL7, ILDR1, INA, INHA, INHBB, INKA2, INSM2, INSRR, IQCF1, IQCF3, IQGAP3, IQSEC2, IQUB, IRAK3, IRX5, IRX6, ISL2, ISLR2, ITGA1, ITGA2, ITGA2B, ITGA7, ITGA9, ITGB3, ITGB8, ITPKA, IZUMO1, JAG2, JAM2, JCAD, JDP2, JPH1, JPH4, JUP, KANK4, KASH5, KAZALD1, KBTBD12, KCNA2, KCNA7, KCNB2, KCNC2, KCNC3, KCNE3, KCNH2, KCNH3, KCNH4, KCNH6, KCNJ10, KCNJ12, KCNJ4, KCNJ8, KCNJ9, KCNK12, KCNK13, KCNK15, KCNK4, KCNN1, KCNQ2, KCNQ4, KCNS1, KCNS3, KDELR1, KDELR3, KIAA2012, KIF13A, KIF5C, KIF7, KIRREL2, KIT, KL, KLC3, KLF14, KLF15, KLF4, KLF5, KLHL14, KLHL31, KLHL35, KLRG2, KNCN, KREMEN1, KREMEN2, KRT10, KRT222, KRT26, KRT27, KRT28, KRT7, KRT86, KRTAP6-2, LACTBL1, LAG3, LALBA, LAMA2, LAMA3, LAMA4, LAMA5, LAMB2, LAMB4, LAMC1, LAMC2, LAMC3, LARP6, LAT2, LAYN, LBHD2, LBX1, LBX2, LCE3A, LCE3B, LCN10, LCN15, LCN6, LCN8, LCNL1, LEUTX, LGALSL, LGI1, LGI3, LGR5, LHFPL2, LHFPL5, LHFPL6, LHX1, LHX4, LHX6, LHX8, LHX9, LIFR, LIMS2, LIN28A, LIN28B, LINGO3, LINGO4, LIPG, LMNA, LMO1, LMO2, LMOD1, LMOD2, LOC102725191, LONRF2, LONRF3, LOX, LOXL4, LPAR3, LRAT, LRCOL1, LRFN5, LRG1, LRP1, LRP2, LRP4, LRRC10B, LRRC25, LRRC26, LRRC36, LRRC49, LRRC71, LRRC8E, LRRC9, LRRIQ4, LRRTM2, LTK, LVRN, LY6G6C, LY6G6D, LYLDT1, LYN, LYPD6, LYZ, M1AP, MAB21L1, MACROH2A2, MAD2L2, MADCAM1, MAFA, MAK, MAL2, MALL, MAMDC2, MAP1A, MAP2K7, MAP6, MAPK11, MAPK4, MAPK8IP2, MARCHF10, MARCHF4, MARCKS, MARK1, MAST1, MAST4, MATN3, MATN4, MC1R, MCAM, MCC, MCHR1, MCHR2, MCIDAS, MCOLN2, MCOLN3, ME1, MECOM, MED12L, MEF2C, MEFV, MEGF10, MEGF11, MEGF8, MEIOB, MEIOC, MEIS2, MEIS3, MESP1, MESP2, MEST, MET, METAP1D, METRNL, MEX3A, MEX3D, MFAP2, MFRP, MFSD6L, MGARP, MGAT3, MGAT4D, MGLL, MGP, MIER3, MINDY4B, MITF, MIXL1, MKX, MLF1, MLNR, MLXIPL, MMP1, MMP10, MMP13, MMP14, MMP23B, MMP25, MMP27, MMP3, MMP9, MNX1, MOBP, MOG, MOGAT1, MOGAT2, MOGAT3, MOS, MOXD1, MPO, MPP2, MPP3, MRGPRD, MSC, MSI1, MSRB3, MSX1, MT1A, MT1B, MT1E, MT1G, MT1H, MT1M, MT3, MTARC1, MTARC2, MTCL1, MTCL3, MTMR7, MTSS1, MUC22, MXRA8, MYBPC1, MYBPC2, MYBPHL, MYCL, MYCN, MYF5, MYF6, MYH15, MYMX, MYO1E, MYO5B, MYOC, MYOM2, MYOM3, MYRF, NAALAD2, NACA2, NAGS, NANOS2, NAT16, NBL1, NCCRP1, NDNF, NECAB1, NECTIN2, NEFH, NEFL, NEFM, NEK5, NES, NET1, NEURL1, NEUROD1, NEUROD2, NEUROD4, NEUROG1, NEUROG2, NFAM1, NFATC4, NFE2, NGEF, NHLH2, NHSL2, NICOL1, NID1, NID2, NIM1K, NIPAL1, NIPAL4, NKAIN1, NKAPL, NKX1-2, NKX2-1, NKX2-2, NKX2-3, NKX2-4, NKX2-5, NKX2-6, NKX2-8, NKX3-2, NKX6-1, NKX6-2, NME5, NMNAT2, NMRK2, NMU, NODAL, NOL3, NOS1AP, NOTCH3, NOTUM, NOVA2, NOXO1, NPAS1, NPAS2, NPAS3, NPAS4, NPBWR1, NPBWR2, NPDC1, NPFFR1, NPHS1, NPM2, NPNT, NPPC, NPR1, NPTX1, NPW, NPY, NPY1R, NPY5R, NR0B2, NR2E1, NR2F1, NR2F2, NR5A2, NR6A1, NRARP, NRCAM, NRG2, NRIP3, NRN1, NRP1, NRP2, NRSN1, NSUN7, NT5C1A, NTF4, NTN3, NTN4, NTNG1, NTNG2, NXNL1, NXPH1, NXPH3, NXPH4, OBSL1, ODAD2, OLFML2A, OLIG1, OLIG2, OLIG3, ONECUT1, ONECUT2, ONECUT3, OPLAH, OPRD1, OPRK1, OR10A3, OR10A6, OR10G3, OR11H6, OR13J1, OR1F1, OR2AG1, OR2AT4, OR2B2, OR2B6, OR2W1, OR2Z1, OR4K2, OR51B6, OR51D1, OR51F2, OR51G1, OR51T1, OR52K1, OR56A1, OR5AC2, OR5K3, OR5K4, OR6C2, OR6C75, OR7G3, OSMR, OSR1, OSR2, OTOP2, OTOP3, OTP, OTX1, OTX2, OVCH1, OVCH2, OVOL1, OXGR1, P2RX2, P2RY1, P2RY13, P2RY6, P3H2, P3H3, P3R3URF, P4HA2, P4HA3, PABPN1L, PACSIN3, PAH, PAK6, PALM, PALM2AKAP2, PALM3, PALMD, PANX2, PAPLN, PAPSS2, PAQR4, PAQR5, PAQR9, PARD3B, PAX2, PAX3, PAX5, PAX6, PAX8, PAX9, PBOV1, PCDHA2, PCDHB12, PCDHB14, PCDHB4, PCDHB6, PCDHB7, PCDHB8, PCDHGA1, PCDHGA10, PCDHGA12, PCDHGA2, PCDHGA3, PCDHGA4, PCDHGA5, PCDHGA6, PCDHGA8, PCDHGA9, PCDHGB1, PCDHGB2, PCDHGB3, PCDHGB4, PCDHGB5, PCDHGB6, PCDHGB7, PCDHGC3, PCDHGC5, PCGF1, PCGF2, PCOLCE2, PCP4L1, PCSK1, PCSK1N, PDE4A, PDE4C, PDE6G, PDE8B, PDGFA, PDGFRA, PDGFRB, PDLIM3, PDLIM4, PDX1, PEAR1, PEG10, PENK, PERM1, PERP, PEX5L, PFN2, PGAP4, PGBD1, PGCKA1, PHF21B, PHLDA2, PHOSPHO1, PHOX2A, PHOX2B, PHYHIP, PIANP, PIK3R3, PIP5K1B, PIPOX, PITX1, PITX2, PITX3, PKD2L1, PKDREJ, PKLR, PKP3, PLA2G3, PLA2G4D, PLA2G7, PLA2R1, PLAAT1, PLAU, PLBD1, PLCD4, PLCE1, PLD1, PLEKHA7, PLEKHD1, PLEKHG1, PLEKHG3, PLEKHH1, PLEKHH3, PLEKHN1, PLK5, PLOD2, PLPPR1, PLPPR3, PLPPR4, PLPPR5, PLVAP, PNMA2, PNMA8B, PNMT, PNPLA1, PODN, PODXL, POGLUT2, POLR2F, POM121L2, POMC, PON3, POPDC1, POPDC3, POU2AF2, POU3F1, POU3F2, POU3F3, POU4F1, POU4F2, PPFIA2, PPIC, PPL, PPM1E, PPM1J, PPP1R14A, PPP1R14C, PPP1R14D, PPP1R16A, PPP1R1A, PPP1R1B, PPP1R3C, PPP1R3G, PPP1R42, PRAC1, PRAC2, PRCD, PRDM12, PRDM13, PRDM14, PRDM6, PRICKLE1, PRKAA2, PRKCG, PRKG1, PRKG2, PROK2, PROM1, PRPH, PRPS1L1, PRR18, PRR36, PRRG4, PRRT1B, PRRT4, PRRX1, PRSS12, PRSS16, PRSS21, PRSS22, PRSS23, PRSS48, PRSS56, PRSS57, PRTG, PRTN3, PRUNE2, PRX, PSEN2, PSKH2, PSORS1C1, PTCHD3, PTF1A, PTGDR, PTGDS, PTGER1, PTGER3, PTGS2, PTH1R, PTH2, PTHLH, PTK7, PTMS, PTPN21, PTPRG, PTPRK, PTPRN, PTPRO, PTPRU, PTPRZ1, PTX3, PXDC1, PYDC1, PYGL, PYGO1, PYY, QPCT, QRFPR, RAB23, RAB39A, RAB3B, RAB3C, RAET1G, RAET1L, RAG2, RAMP2, RAPGEF4, RARRES2, RASD1, RASL10A, RASL11B, RASL12, RASSF10, RASSF8, RAX, RBFOX2, RBM20, RBM24, RBP4, RBP7, RBPJL, RBPMS, RCAN2, RDH8, REEP1, RESP18, RFTN2, RFX6, RGL3, RGMB, RGS11, RGS13, RGS22, RGS4, RGS6, RGS7BP, RHBDF1, RHBDL3, RHBG, RHCG, RHOB, RHOBTB1, RHOBTB3, RHOD, RHOJ, RIIAD1, RIMKLA, RIMS4, RIPK3, RIPPLY2, RNASE12, RNASE9, RNF112, RNF150, RNF152, RNF182, RNF220, RNF225, ROBO3, ROR1, ROR2, ROS1, RPP25, RPRM, RPRML, RRAD, RRAGD, RSPH6A, RSPO2, RSPO3, RSRC1, RTBDN, RTKN, RTL5, RTN1, RTN4RL1, RTN4RL2, RUNDC3A, RUNX1T1, S100A1, S100A13, S100A14, S1PR5, SAA4, SALL2, SALL3, SAMD11, SAMD13, SAMD14, SATB2, SAXO5, SBF2, SBK3, SCAND3, SCARF2, SCD5, SCEL, SCG3, SCGB1A1, SCGB2A1, SCGB3A1, SCGN, SCIN, SCN1A, SCN8A, SCOC, SCRG1, SCRN2, SCRT1, SCRT2, SCT, SCUBE2, SCUBE3, SDC3, SDR16C5, SEC14L3, SEC14L5, SELE, SELENOV, SEMA3B, SEMA3F, SEMA4A, SEMA5B, SEMA6A, SEMA6D, SEPTIN10, SEPTIN5, SERINC2, SERP2, SERPINB12, SERPINB13, SESTD1, SEZ6, SEZ6L2, SFRP2, SFRP5, SFTA2, SFTPC, SGIP1, SGMS2, SGPP2, SH2D1B, SH2D5, SH3BGRL2, SH3D19, SH3RF1, SHANK1, SHANK3, SHC2, SHC4, SHD, SHE, SHISA2, SHISA3, SHISA4, SHISA7, SHISA8, SHISAL2B, SHMT2, SHOX2, SHROOM1, SHROOM3, SHTN1, SIM1, SIM2, SIX1, SIX2, SIX3, SIX4, SIX5, SIX6, SKAP2, SKIDA1, SKOR1, SLC10A4, SLC12A1, SLC12A5, SLC12A8, SLC16A12, SLC16A8, SLC17A1, SLC17A3, SLC17A6, SLC17A7, SLC1A1, SLC1A3, SLC22A15, SLC22A31, SLC22A7, SLC24A2, SLC24A4, SLC25A27, SLC25A31, SLC26A4, SLC26A5, SLC26A8, SLC29A1, SLC2A2, SLC2A4, SLC2A5, SLC2A8, SLC30A2, SLC30A3, SLC32A1, SLC35D3, SLC35F1, SLC35F3, SLC35G2, SLC36A3, SLC37A2, SLC38A3, SLC38A4, SLC44A5, SLC45A1, SLC45A3, SLC47A1, SLC4A11, SLC4A3, SLC4A4, SLC60A1, SLC6A15, SLC6A17, SLC6A4, SLC7A10, SLC7A14, SLC7A2, SLC7A4, SLC8A2, SLC8A3, SLC9A2, SLC9A4, SLCO1A2, SLIT1, SLITRK1, SLITRK3, SLITRK5, SLN, SMAD1, SMAD9, SMARCD3, SMCO2, SMG6, SMIM10, SMIM28, SMIM34, SMIM43, SMO, SMPDL3A, SMPDL3B, SMUG1, SNAI2, SNAPC2, SNCA, SNCAIP, SNCB, SNX31, SOBP, SORBS2, SORT1, SOST, SOWAHA, SOWAHB, SOWAHC, SOX14, SOX17, SOX18, SOX2, SOX21, SOX4, SP5, SP6, SP8, SP9, SPACA1, SPAG6, SPATA13, SPATA18, SPATA20, SPATA4, SPATA9, SPATC1, SPATS1, SPECC1, SPEF1, SPEG, SPEGNB, SPINK14, SPINT1, SPMAP2, SPMIP11, SPNS2, SPO11, SPON1, SPON2, SPP1, SPRED3, SPRY1, SPRY2, SPRY4, SPTB, SPTBN2, SPTSSB, SPX, SPZ1, SRCIN1, SRP68, SRRM3, SRY, SSPN, SSTR2, ST3GAL6, ST6GALNAC2, ST6GALNAC5, ST8SIA6, STAC2, STAC3, STEAP2, STEAP4, STMN2, STMND1, STOML3, STOX2, STUM, STXBP1, STXBP5L, STXBP6, STYK1, SULT1C2, SUSD5, SV2C, SVOP, SWAP70, SYCP1, SYCP2L, SYK, SYMPK, SYNC, SYNDIG1L, SYNGR1, SYNGR3, SYNPO2L, SYPL2, SYT12, SYT15, SYT16, SYT3, SYT5, SYT6, SYT7, SYT9, TAAR2, TAAR8, TAAR9, TACR1, TACSTD2, TAFA3, TAFA4, TAL1, TBC1D12, TBC1D16, TBC1D4, TBC1D9, TBR1, TBX1, TBX2, TBX20, TBX21, TBX4, TCAF1, TCEAL2, TCF15, TCF21, TCF23, TCF24, TCF7L1, TCHH, TCHHL1, TCP11, TDRD1, TDRD10, TDRD6, TEAD1, TEAD2, TENT5B, TET1, TEX15, TEX50, TFAP2A, TFPI2, TGFB2, TGFBR3L, TGM6, TGM7, THAP10, THBS1, THPO, TINAGL1, TINCR, TIPE3, TKTL2, TLCD2, TLCD3B, TLCD5, TLL2, TLR2, TLX1, TLX2, TLX3, TM4SF1, TM4SF18, TM4SF5, TM6SF2, TMC2, TMEFF2, TMEM100, TMEM121, TMEM132A, TMEM144, TMEM145, TMEM150C, TMEM151A, TMEM151B, TMEM158, TMEM17, TMEM176A, TMEM176B, TMEM178A, TMEM190, TMEM196, TMEM200B, TMEM200C, TMEM210, TMEM221, TMEM229A, TMEM229B, TMEM235, TMEM252, TMEM255A, TMEM26, TMEM266, TMEM271, TMEM275, TMEM278, TMEM54, TMEM59L, TMEM74, TMEM74B, TMEM86B, TMEM92, TMPRSS11B, TMPRSS11D, TMPRSS12, TMPRSS9, TNFRSF11A, TNFRSF11B, TNFRSF19, TNFSF9, TNK1, TNNI3, TNRC18, TOR4A, TP73, TPBG, TPBGL, TPD52L1, TPH1, TPH2, TPM1, TPPP3, TRAPPC3L, TRIM10, TRIM15, TRIM31, TRIM36, TRIM45, TRIM54, TRIM55, TRIM63, TRIM67, TRIM71, TRIM9, TRNP1, TROAP, TRPC3, TRPM4, TRPM6, TSBP1, TSC22D1, TSHB, TSHZ3, TSLP, TSPAN1, TSPAN11, TSPAN12, TSPAN13, TSPEAR, TSPYL5, TST, TTBK1, TTC9B, TTLL13, TTLL6, TTLL7, TTLL9, TTPA, TTYH1, TUBA8, TUBB2B, TUBB3, TWIST1, TYRO3, UACA, UBL4B, UCHL1, UCP1, UGT3A2, UGT8, ULBP1, ULBP2, UNC13A, UNC5C, UPB1, UPK1A, URAD, USH1G, USP2, UTS2R, VANGL1, VAX1, VAX2, VCAM1, VCAN, VEGFA, VENTX, VGF, VGLL2, VHLL, VLDLR, VMO1, VNN1, VPS37D, VSIG2, VSNL1, VSTM2L, VSX2, VTCN1, VWA1, VWA2, VWA5B2, WDCP, WEE1, WFIKKN2, WIF1, WLS, WNK2, WNK4, WNT1, WNT10B, WNT11, WNT16, WNT3A, WNT4, WNT6, WNT9B, WRAP73, WRN, YAP1, YBX2, YBX3, YPEL4, ZAR1, ZBTB7C, ZBTB8B, ZCCHC12, ZDBF2, ZDHHC1, ZDHHC22, ZEB2, ZFHX3, ZFHX4, ZFP57, ZFP64, ZFR2, ZFYVE28, ZIC1, ZIC2, ZIC3, ZIC4, ZIC5, ZKSCAN3, ZMYND15, ZNF114, ZNF205, ZNF232, ZNF311, ZNF358, ZNF365, ZNF518A, ZNF521, ZNF532, ZNF574, ZNF608, ZNF629, ZNF660, ZNF697, ZNF703, ZNF704, ZNF860, ZSCAN23, ZSCAN9
